Source: Rummagene, which extracts columns of genes from supplementary tables. Genes are given as human symbols even where the study used another organism, and not in the table's order.

Genes (6): IL2, IL4, IL6, IL10, IL17A, VEGFA
Column: biomedicines-12-01425.nxml-Table_5-Variable; biomedicines-12-01425.nxml-Table_6-Variable; biomedicines-12-01425.nxml-Table_7-Variable

Paper: PMC11274352
